Paper: PMC7999748
Gene lists read by software from the paper's tables and supplementary files (Rummagene). Names were converted to human gene symbols, whatever the organism studied; row order is not kept.

Column: ijms-22-02980.nxml--Target
Caption: reviewed by Dall’Olio and Trinchera [48], and the most recent ones are updated in **Table 1**  List of glycogenes regulated through epigeneticsGalactosyltransferasesB4GALT3N-acetyl-galactosaminyl transferasesGALNT1GALNT3GALNT4GALNT7GALNT14B4GALNT1N-acetyl-glucosaminyl transferasesMGAT3OGTSialyltransferasesST3GAL4ST6GAL1ST6GAL2ST6GALNAC2ST6GALNAC3ST6GALNAC5ST6GALNAC6ST8SIA1ST8SIA4FucosyltransferasesFUT1FUT4FUT5FUT6SulfotransferasesHS3ST3B1Nucleotide donor transportersDTDST
Genes (24): B4GALNT1 B4GALT3 FUT1 FUT4 FUT5 FUT6 GALNT1 GALNT14 GALNT3 GALNT4 GALNT7 HS3ST3B1 MGAT3 OGT SLC26A2 ST3GAL4 ST6GAL1 ST6GAL2 ST6GALNAC2 ST6GALNAC3 ST6GALNAC5 ST6GALNAC6 ST8SIA1 ST8SIA4
